Source: Rummagene, which extracts columns of genes from supplementary tables. Genes are given as human symbols even where the study used another organism, and not in the table's order.

Genes (15): LRRC4C SEMA6D FYN UNC5C EPHA5 DPYSL2 DCC EPHA6 SLIT3 SRGAP3 SLIT1 PPP3CA EPHA4 ROBO2 EFNA5
Column: etm-16-06-4519.nxml--Unnamed_0
Caption: we identified 15 axon guidance pathway genes that were shared among the three studies (**Table II**)  The 15 common axon guidance genesGeneDCCDPYSL2EFNA5EPHA4EPHA5EPHA6FYNLRRC4CPPP3CAROBO2SEMA6DSLIT1SLIT3SRGAP3UNC5C

Paper: PMC6257106
